Paper: PMC9281170 (part 2 of 10)
Gene lists read by software from the paper's tables and supplementary files (Rummagene). Names were converted to human gene symbols, whatever the organism studied; row order is not kept.

Column: 12859_2022_4817_MOESM3_ESM.xlsx-comet_Epithelia-gene_1
Caption: of all true labels for each method and data set are shown in Fig. **3**  Additional file 3: Results of markers detection for HCA-Lung&PBMC dataset with sc2marker and other competing methods
Genes (57): TJP1 MIF DCBLD2 CXCL1 CCL22 ACE2 CXCL6 CX3CL1 TGFA EFNA5 SCNN1A SERPINF2 KITLG BACE2 BMP5 F3 EGFR LY6D FOLR1 BMP2 HYAL2 P4HB SLC37A4 AQP4 LIF MUC16 SCGB3A1 PF4 MUC1 SYNJ2BP FZD4 EPHB4 IFITM3 ITGA3 DDR1 CDH1 CMTM4 PODXL2 COL25A1 BCAM PTGFRN KISS1R LY6E EPCAM CXADR FERMT2 OCLN FAM3B ITGB4 CD24 ROBO1 LRP6 BACE1 AGRN BMPR1A CAV2 AMN

Column: 12859_2022_4817_MOESM3_ESM.xlsx-comet_B-gene_1
Caption: of all true labels for each method and data set are shown in Fig. **3**  Additional file 3: Results of markers detection for HCA-Lung&PBMC dataset with sc2marker and other competing methods
Genes (158): LY9 CLPTM1 CD48 LAP3 CAP1 CD38 PRNP SEMA4D ABCG1 GOLPH3 GYPC ADA CCND2 CAST RPL13A HMGB1 FLOT2 GPI SELPLG FERMT3 GDI2 HNRNPU TNFSF10 IL27RA USP14 SELL IL15RA SEMA7A HSPB1 BSG CLIC4 ENTPD1 CD53 HSP90AB1 M6PR CD69 HSPA9 GAS6 P4HB CD55 PDGFA IL4R ITGB7 GSS EBAG9 ICAM2 LRPAP1 ITGA6 PEBP1 PDIA3 THBS1 HSP90AA1 RALA NR4A2 TNFSF13B SLC44A1 CMTM7 NR3C1 IGSF8 CD2BP2 CD74 CD46 CD164 AAMP IFNAR1 CD52 CD19 ANXA5 PDE4B ITGAE TMEM123 IL16 ERP29 IL10RA CD83 TLN1 CD37 ISG20 PECAM1 MIF SBDS HLA-DQB1 BST2 CXCR3 AIMP1 CD82 ITGB1 AXL LAMP2 IL6ST PDE4D CALR CD40 ARSA S1PR1 CD47 TNFRSF13C HSPD1 RAC1 FCGR2B HSPA5 INTU IL21R GRN SDC1 RPS19 LY6E CD27 LSM1 SLC3A2 TNF CTSB CD22 ADAM10 CD320 CD81 FCER2 ERP44 EZR B4GALT1 PDIA4 TNFRSF13B GPM6A CD151 C1QBP IDE CD70 NCKAP1L TNIP1 SCARB2 CD2AP IFNGR1 SCNN1B HLA-DQA1 ITGA4 MSN AREG TGFBR2 CD79B SIVA1 LAMP1 ROCK1 CXCR4 CD24 CCR7 LTB TNFRSF14 IFITM3 SLAMF7 ECE1 ATP6AP2 CD9 SLAMF1 MS4A1 CMTM6 ICAM1 NAMPT SMPD1

Column: 12859_2022_4817_MOESM3_ESM.xlsx-comet_macro-gene_1
Caption: of all true labels for each method and data set are shown in Fig. **3**  Additional file 3: Results of markers detection for HCA-Lung&PBMC dataset with sc2marker and other competing methods
Genes (77): GRN SLC1A3 HLA-DQA1 C3AR1 LAMP2 FCGR2B PGRMC1 CLIC4 SPP1 IL18BP CD33 OLR1 REEP4 CCL3 CSF1R TNFSF10 GSS CTSD IL18 IL2RG SDC4 NRP1 CXCL11 MRC1 CD40 IGF2R IL1RN ADAM9 GPR84 ITGAV CD68 TNFSF13 HSP90AA1 PLXNC1 FCGR1A HLA-DQB1 FCGR3A PLAU APOE CD81 ITGAM IL6R CXCL9 P2RX7 STX4 CXCL10 CD74 NFAM1 TREM2 CTSB SELPLG IDO1 LAP3 SLAMF7 HSPB1 AAMP ALCAM CD14 ICAM1 CD9 ENTPD1 ENG IL13RA1 TLR2 CIITA FN1 CD84 TIMP2 CD163 CCL2 CLEC5A MS4A6A CD38 SCARB2 FCER1G FCGR2A TFRC

Column: 12859_2022_4817_MOESM3_ESM.xlsx-comet_mDC-gene_1
Caption: of all true labels for each method and data set are shown in Fig. **3**  Additional file 3: Results of markers detection for HCA-Lung&PBMC dataset with sc2marker and other competing methods
Genes (19): AREG HLA-DQB1 CD1D IDO1 ALCAM CD74 ITGB7 FCGR2B MSLN HLA-DQA1 CIITA IL13RA1 TRPM4 REEP4 CSF1R CD33 IL18 FCER1A CD86

Column: 12859_2022_4817_MOESM3_ESM.xlsx-comet_cd8t-gene_1
Caption: of all true labels for each method and data set are shown in Fig. **3**  Additional file 3: Results of markers detection for HCA-Lung&PBMC dataset with sc2marker and other competing methods
Genes (148): CD7 KLRC1 ISG20 SELPLG GPR174 RPL13A SIVA1 RALA CMTM3 CORO1A KLRD1 CD44 LRPAP1 CD74 CKLF TMEM123 RPS19 PDE4B IFNG CD8A ITGB2 CD53 LYST CD247 CD27 TNF HSP90AB1 IL2RB C1QBP BST2 LAMP1 LSM1 HSP90AA1 IFNGR1 CXCL13 XCL1 B2M CXCR6 HAVCR2 HLA-DQA1 ROCK1 STK10 PDGFA IL27RA CXCR3 S1PR1 ATP6AP2 MIF NR3C1 NCKAP1L CD37 GYPC IL16 TNIP1 TNFRSF1A PDCD1 LTB CD96 GOLPH3 CCL4 ERP29 HSPB1 CD3E ITGAL TLN1 PDE4D CXCR4 CCL3 CD69 ITGB1 TNFSF10 ERP44 LAG3 FLT3LG M6PR GABARAPL1 IL10RA EZR CD6 CMTM6 HMGB1 CD8B F2R AXL CD99 CSF1 CALR B4GALT1 HNRNPU CD46 TNFSF14 HSPA8 CD3G CD2 TNFRSF18 IL21R PRNP NR4A2 P4HB IFITM3 TGFB1 CD47 TIGIT CCND2 CAP1 TNFSF13B PEBP1 CD5 CAST PSTPIP1 GPI HSPA9 BSG TGFBR2 PECAM1 PDIA3 GPR65 ITGA4 RAC1 FCER1G HSPA5 HCST SLC3A2 CTSB CD52 PTPRC MSN AGTRAP IL2RG CD3D CCL5 CD82 SBDS HSPD1 IFITM1 ITGB7 LY6E CD9 ANXA5 SPN CD164 AIMP1 IL7R TNFRSF14 ITGAE GDI2 FERMT3 CD48

Column: 12859_2022_4817_MOESM3_ESM.xlsx-sc2marker_B-gene
Caption: of all true labels for each method and data set are shown in Fig. **3**  Additional file 3: Results of markers detection for HCA-Lung&PBMC dataset with sc2marker and other competing methods
Genes (546): SRA1 LGALS1 S100A11 RPL36AL SDF2L1 CD74 TPT1 TMEM258 CDC37 CHID1 DUSP1 CD83 SPCS2 HNRNPDL DRAP1 BCAP31 LY6E MYDGF CORO1A SLC25A3 ZNF688 TSPAN3 HMGN1 HLA-DPA1 VAPA EMD CHCHD10 BTF3 HSP90B1 GPSM3 MRPL41 CRELD2 CD44 TERF2IP ACTG1 PPDPF EIF3L PLPP5 RBM3 TUBB CLDN11 CIRBP DNAJB11 FTL SEC61A1 RNF7 SMARCB1 C11orf24 SF3B2 ATP6V1G1 VIM HNRNPK SRRM1 CIAO2B SELENOM TMSB4X ENO1 CD99 GSTP1 UBA52 UQCRB JSRP1 NUCB2 IGLL5 UQCR10 TCF4 LSP1 RPS15A ATP6V0B RNASET2 ZFP36 IRF1 ATP6V0C HSPA1A XBP1 RPS13 TCF25 DDX21 MBNL1 LMBRD1 EZR H3-3A MT-CO2 RBM8A ACTB PFDN5 UQCRC1 MYL12A HIF1A ASAH1 ELOB POMP UBE2D3 EEF1A1 SKP1 CD37 SERF2 PRCC TYMP RNF213 ITGB2 HNRNPU ARSA SPCS3 GNG5 COXFA4 SELENOS TPM3 CFLAR JCHAIN TAGAP WDR83OS PLCG2 PRR13 NDUFA2 PDIA6 RPL14 PAIP2 PSMA7 SARAF NOL7 EMP3 RPS28 GABARAP PABPC1 RPL6 ERGIC2 HNRNPA0 TMEM219 PSMB8 SNRPC HNRNPC EIF1 GSTK1 TRABD HSH2D LAMTOR4 SEC13 CFL1 PLP2 H3-3B RAC2 TSPAN13 SPATS2 TXNDC15 AMFR ARL6IP4 ATP6V1F HLA-DMA NPM1 TPM4 APRT TOR3A SPCS1 DAD1 RBM17 PSAP TBCA ARF4 HSPA5 DNAJB9 PRDX4 TMBIM6 CCDC85B RNH1 C19orf53 OAZ1 SURF4 ELF1 SH3BGRL RALGPS2 PRPF40A ANXA5 EIF3K PFN1 ATP5F1E ARPC2 LAMTOR1 TMA7 NDUFB7 ID3 CD38 ATP5F1B ATP5PB RPS24 PTP4A3 NDUFA6 ARHGDIA COX4I1 PSMD7 ATP5F1D HSPA6 SEC11A KRTCAP2 PKM HIGD2A GUK1 BBLN JAK1 SRSF7 ATP5PD CAPZB RAP1B EIF3H RPL38 CD19 NDUFB2 EIF1B NSA2 LITAF RPS3 ANP32B FTH1 HERPUD1 NR3C1 RPN1 RPL10 HLA-F TOMM22 RACK1 SEPTIN7 UBE2L6 S100A10 MT-CO1 SPAG4 SOD1 FNDC3B CAST TPI1 MT-ND1 CSTB NAP1L1 HNRNPA3 TOMM7 RPL41 TMEM59 CALR TAX1BP1 CNBP ZC3H15 MT-CO3 COX6B1 EIF3F CALM1 UBE2L3 PCBP2 ELL2 SH3BGRL3 DDX5 RTRAF ITM2B SRGN SSR3 RPL18A SF3B5 PAXX HSPA8 SEL1L CD48 PPP1R2 TSC22D3 ELOC FKBP11 MS4A1 ATP5F1C CDKN1A FCRL5 HLA-E EAF2 DDX24 TXN SAT1 PGAM1 PPA1 COMMD6 ATP5MC3 HNRNPA2B1 RPL24 LMAN1 PSMB3 DAZAP2 SEC11C TOMM20 STK17B TMED10 NCF1 FAM177A1 SEL1L3 OXA1L PSMB6 ITGB1 YWHAB PPM1K SAT2 ICAM2 ANXA2 DHRS7 COX7C COX5B MYL12B RBM39 HLA-B VOPP1 VPS28 UQCRFS1 SRPRA TOP1 CHPF TMEM243 RGCC IFITM1 CCNI CIB1 CD79B PTMA ANAPC11 DDIT4 DNAJB1 NDUFS5 PRDX6 CD79A AKR1A1 SYVN1 RPL34 TPD52 ARHGDIB UBE2D2 GMFG HM13 PARK7 RPS12 UBE2B LAPTM5 NACA SF3B1 SLC25A5 B2M DERL3 RPL7 ST6GAL1 SNRPD3 ST6GALNAC4 MGAT1 H2AZ2 ARPC3 REL SP140 ARL1 ARL6IP5 RPS26 ST13 B4GALT1 RPS3A RPL28 SERBP1 HLA-DRB1 NDFIP1 PRDX1 YBX1 MEI1 RPS5 FNDC3A BZW1 RPL35A FKBP8 STAT3 RPS7 REX1BD HLA-DRB5 SSR4 GPX4 PRELID1 POU2F2 KDELR2 NPC2 ZFP36L2 ATP5MG MCL1 GRINA POLR2L CYC1 CDC42 EIF4G2 HLA-DRA MEF2C GRN TSPO MT-ND2 JUNB ARID5B CYCS HLA-DPB1 SLAMF7 MZB1 PPP1CA UQCR11 ERLEC1 GMPPB RPL30 VDAC2 ALG5 TRIR SLC7A5 GAPDH PIM2 CTSS VSIR GYPC MDH2 ACAP1 TNFSF13B COX8A LDHB PPIA ITM2C RRBP1 SELENOK RPS11 ZBTB38 SIL1 TMED9 PNRC1 HLA-A PGK1 MYL6 EIF3E PPIB SAP18 RPL5 FXYD5 XRCC6 RWDD1 NDUFB9 SEM1 SLC25A6 HDLBP ARF1 SRP14 SDC1 TMEM208 SEC61B TNFRSF17 RPN2 TMEM50A EMC3 LMAN2 RPL11 NFKBIA PTGES3 ATP5ME LGALS3 HAX1 COX7B C12orf57 PET100 HLA-DQA1 H2AC6 CTSH POLD4 SEC14L1 UBC PDIA4 CDKN1B RASSF6 GABARAPL2 HCLS1 SEC61G ATP5MC2 RPS19BP1 STK4 EIF3G HMGB1 ATP5MJ UBE2J1 BTG1 MT-ND4 SRPRB MT-CYB AXL SNRPD2 HMGN2 SCAND1 PTPRC SRSF5 CORO1B EIF3M NANS RPS14 NOP10 EID1 VAMP8 CYBA RAB2A CALM3 S100A6 MLF2 FOXP1 YWHAQ SUMO2 SYNGR2 HSPA9 CD27 SON ZFP36L1 SLC50A1 COX6C HINT1 SIVA1 DUSP2 MANF MT-ATP8 CCPG1 RAB5IF TENT5C RBM6 RALY TMSB10 RHOA ISG20 HLA-DQB1 FKBP2 RPL31 HNRNPF FOS TIMP1 ERGIC3 CHCHD2 CLIC1 ARPC5 IRF4 PSME1 LSM7 TUBA4A LY96 LDHA ATP5MK PSMB1 CADM1 BTG2 GRB2 TXNIP POU2AF1 CD63 H2AZ1 SRSF3 BRK1

Column: 12859_2022_4817_MOESM3_ESM.xlsx-sc2marker_macro-gene
Caption: of all true labels for each method and data set are shown in Fig. **3**  Additional file 3: Results of markers detection for HCA-Lung&PBMC dataset with sc2marker and other competing methods
Genes (1407): NDUFV3 AFF4 ARLN CTSD TGFBI PPDPF PLIN3 HNRNPAB GM2A COX6C TAP1 POLR2G ATP6V1B2 HLA-DQB2 TMEM51 CANX CDC40 TOMM7 NAA38 GALK1 CXCL8 IL2RG TMEM176A PPP1CC FGD2 HIF1A IL32 SYK ABI3 GGCT CORO1A MRPL51 SDF2L1 MRPS5 CTSA RTN3 APOL3 COX7A2 RPS2 RAB5C CD53 SLC25A37 SLC25A11 UBE2B LEPROTL1 FCGR3A TIMP1 NFKBIZ FNBP4 ARF3 RPL23A ARL8B ESD MTHFD2 MAF1 RPL7 ACTR3 PNISR RPS21 CCT5 SYNGR2 PRNP SLC38A2 BANF1 LTBR TREM2 RPL9 ARGLU1 SLC31A2 COA6 MRC1 BHLHE41 PTAFR SSR1 DMXL2 YWHAZ WDR1 MFSD1 TOMM20 BTG2 P2RY13 RAB24 RPS23 USP15 ACAP2 WASF2 AMFR PCBP2 JOSD2 LAMP3 SRGN GAPDH ILF2 SOD2 SLC25A5 SQSTM1 GCH1 CFLAR RAB11A CD82 ANXA2 SLC1A3 MRPL18 TRAPPC3 SRRM1 RPL31 NAPSA ANKRD12 SSR2 CUTA LPXN FCHSD2 LIMD2 RBM47 TYMP SCIMP PLD3 LSM10 NRP1 LRRC25 FCN1 TIMM10 ATP1B3 DECR1 RGS2 SAP18 MRPL14 GABARAP SNRPD1 RPS24 WTAP FN1 AAMP APRT CYBC1 CAPNS1 SPI1 BSG NOP53 CD74 MT-ND4 MMP9 PYCARD FCGR2A ACTB RPL18A C14orf119 RPS12 NSA2 COX6B1 NINJ1 CD37 ISG15 RPL22 LSM4 CD86 KRAS PTP4A2 NUDC GLIPR2 CD151 IFI27L2 TMEM258 SAMSN1 PAK1 ATG3 AURKAIP1 TBXAS1 IL7R ATP6V0B RAB7A DNAJB6 GNPTAB CENPX RPL10A YIF1A NADK MRPL20 ACP2 YBX1 ITGAV NABP1 CYB5R3 CD44 AK2 THOC7 HSP90AB1 BRI3 RNF145 CITED2 RPL17 EEF2 CLIC1 EIF4G1 MT-ND1 TNRC6B DHRS7 RWDD1 RNF130 EIF1 EIF6 CARD16 LUC7L2 MAGOH S100A8 FGR XBP1 RPL35A PSMB2 RPL28 MTDH IGFLR1 CTSB ACOT13 CD4 MT-ATP6 C1QB UQCRB FUCA2 VPS29 ZFAND2A HLA-DRA RPL41 SLC16A3 COX6A1 HSPA1A IL18BP TPM4 JAK1 TRADD BIRC3 S100A11 NDUFS6 HLA-DPA1 TAPBP DNPH1 NUCB1 C1orf122 CST3 CCT3 FXYD5 SLC39A8 SIGLEC10 MACROH2A1 RPS29 RAC1 UCP2 PDIA6 P4HB ALDH2 HMOX1 RPS27 HRH2 DESI1 TPP1 PIK3AP1 INSIG1 CD14 COX17 CALR WSB1 STK17B LAIR1 HSPB1 TNFAIP2 HCFC1R1 DYNLL1 FCGRT LTB FKBP5 NR1H3 MID1IP1 GPR84 NICOL1 DNAJC7 RGS10 PLEKHB2 EPSTI1 CD9 RAB13 NCF4 TNFRSF1B HNMT METTL9 GNS CHCHD10 STMP1 CHD1 MSRB1 ARF5 GTF3C6 HNRNPM ARPC5L PIM3 VASP RAD21 ANXA1 RPL5 HPRT1 MAX ARID5A HSPH1 OLR1 DNMT1 VMP1 MBNL1 SON TALDO1 TTC1 ILK LYSMD2 TIMM8B GRAMD1A ELOVL1 ITGB1 REX1BD TPMT SPP1 TRIR GADD45G TERF2IP S100A9 SUCLG1 CD84 HLA-DMA RHOG ITGAM RPL38 WAS GBP2 ENY2 STOM PDCD5 MCTP1 PSMB3 RPLP1 PARVB DYNLT1 RBM25 SEC61B NRP2 SOD1 MICOS13 MNDA GDI2 METTL26 CD38 UBA52 FPR3 RNF181 SMCO4 RBM17 RPS28 BCLAF1 CLEC4A SDHC FSCN1 MT2A RPL13 EMD LAMP2 HERPUD1 RPL39 KLF4 RPL3 SNRPE VOPP1 RNASE6 HLA-DMB ERGIC3 EIF4B RPS16 TNFRSF14 PRRC2C SCPEP1 CXCL9 GAA NUTF2 GNAI2 RPL10 SERPINB9 PRP4K RNF213 MRPS33 EIF4A3 GIMAP4 UBE2J1 MGAT4A RTN4 UBB CCL4 ARL6IP5 ANTKMT LTA4H SAT1 A2M LIMS1 ATP6V1E1 TENT5A SYF2 PSMA6 CELF2 ROMO1 SLC15A3 PTPN6 MGST2 RPL36 ATP6V0E1 MRPS34 CHCHD1 LAT2 COX14 BBLN CNDP2 ATP6V1F CREG1 RNH1 ENSA RPL18 RILPL2 TUBB KPNB1 SNX8 GLA RASSF4 SRSF11 SNX17 CEP170 ANKRD22 TFRC MAPK1IP1L RAN USO1 RNPS1 MANF PARP14 AP1S2 SSB HSPA1B RAB5IF TAF7 PSTPIP2 H2AC6 TYROBP KLF6 ATP6V1A ADA2 MRPL24 SELENOW C1QBP PSAP GBP1 CLEC4E CCL2 COX5B EDF1 PPIB FBP1 CDK2AP2 HSP90B1 CALM1 ERCC1 MRPL57 ARPC5 BLVRB JUN RNASEH2C RPL13A ATP5F1B UBL5 NDUFB7 SERPINB6 SRI CPPED1 H1-4 LY96 SELENOK DPYSL2 TMEM109 GTF3A SSR4 RHOB ATP5PD MORF4L1 PNRC1 NDUFC1 PNRC2 IFI35 EIF1B LYPLA2 PHPT1 DEK FAM177A1 MVP GPNMB PGAM1 DYNLRB1 CCND2 STX4 COX8A SEC62 CLK1 SLC2A6 RPL4 DDX24 TPT1 RGS19 STAT1 PAPSS1 PSME1 ORMDL2 DBNL COX16 SLC8A1 LILRB4 NDUFS8 COPE HSPE1 HLA-C NUBP2 CTSZ VDAC1 UBE2D3 RAC2 UQCC2 MXD1 NAPA ATP5F1E BCAP31 SASH3 RPL32 UQCR11 FGL2 GBP4 UBE2I TMEM165 C1orf162 DAZAP2 RPS6 FPR1 FCGR2B CXCL10 YWHAG APOE MRPS7 NANS COMT PPIA TCIRG1 NPC2 KRT10 MPEG1 DSE NFKBIE BNIP2 RRBP1 PKM AP2M1 SEM1 TSC22D3 MRPS12 CEBPB NRBP1 SAMHD1 MAT2A ZNHIT1 HCLS1 TCP1 TMBIM6 ARHGEF10L SNX6 ZFP36L2 ATP5F1C GSTP1 RPL21 DRAM1 TIMM13 LMAN2 NDUFB1 SRSF5 RAB32 LGALS9 R3HDM4 MDH1 IL1RN SNAP23 PCBD1 PDXK CHD9 RBM3 DDX5 IGSF6 EIF4EBP1 NCKAP1L TECR DAD1 CTSC TUBA1A COPZ1 NDFIP1 LGALS1 CNN2 LMNB1 UBE2D1 SEC61G DCTN3 CYBA CHCHD7 IL1B NAGK MARCKS PGLS POLR2L IRF1 PPA1 TGM2 HEXB ADM RPS3A ST8SIA4 RPLP2 KHDRBS1 ATOX1 WIPF1 SKIC8 MAFB HSP90AA1 NQO2 AKR1A1 CCL5 ATP5PF NUB1 BTF3L4 AKR1B1 TM2D2 CALM2 EIF3F PDIA4 SEPTIN6 APEX1 TFPT RPL19 MT1X KLF2 RALA TRAM1 UBE2L6 ANXA4 COX5A CIRBP CIAO2B ICAM1 DNAJB4 UBE2E2 RPL36AL ANPEP COA3 PSMB8 RNF144B CLIC4 QSOX1 ENO1 KCNN4 PSMB6 HDAC2 ATF5 PDE4DIP NDUFS7 RPS11 POLR2E BZW1 CCND1 PTMS TMSB4X PECAM1 MARCKSL1 NAGA TNFSF13B NDUFB6 IFI16 COMMD1 PSMB10 CDKN1A CHST11 LILRA2 MRPL21 HNRNPL CLNS1A UQCRC1 MARCHF1 NEK6 SNAPIN EZR CYRIB EIF3G ITM2B GNPDA1 MPP1 NR3C1 PNPLA2 ZC3H15 RPL27 CD63 PACSIN2 LY86 SUMO2 EMC3 FTL FKBP4 COA4 AKAP13 ATP6V0C NCF1 RBM39 PARVG VPS13C PPP1R2 MIEN1 IRF8 NFE2L2 SCYL3 RRP7A COMMD4 XAF1 RNASEK ETV6 JMJD1C LSM3 HLA-DRB5 FKBP1A NAAA ARRB2 DUSP1 YPEL5 RPS15 TNFAIP3 TSPO NDUFA1 UBE2D2 HSD17B4 RPS18 PPCS ALCAM CCT6A LAGE3 PEA15 HLA-DQA1 FNDC3B RPS15A PSMD3 CEBPD CLTC MTLN CAP1 SGK1 CSF1R TMEM147 SERPINA1 MMP14 ITGB2 GNA15 MT-CO1 CSDE1 MARCO NIBAN1 LRMDA NECAP2 GMFG AKAP9 SERPING1 CTSH SNX1 LDHB HM13 TAX1BP1 HMGB1 EIF4H CYSTM1 GLRX RPN1 HLA-DOA JTB RPLP0 CPVL PHB1 HNRNPDL RPS27A ATP5MF EIF3H GSDMD MPDU1 RAB31 RPS20 HNRNPA2B1 M6PR SCARB2 OSTF1 FKBP2 SLAMF7 CLTA SELENOH ALOX5 HAVCR2 PTGES2 GPSM3 RPL6 SHTN1 SPPL2A RPS25 TAGLN2 NDUFAB1 NHP2 PRDX1 PABPC1 PFKL SERINC1 DDIT4 HINT1 CSNK1A1 ERAP2 TMEM256 RNASE1 MEA1 HSBP1 TNF LAP3 POLR1D EIF3L ANXA5 OAZ1 PSMA4 RSL1D1 SPG21 LST1 SERPINB1 NCOA4 IL13RA1 GPX4 EFTUD2 CSF2RB PLXDC2 DNASE2 TXNDC17 SFPQ PARK7 SLC43A2 TSPAN4 VAMP5 ENG TPI1 SEMA4A COPS9 BST2 COXFA4L3 DUSP2 ZFP36 IER5 PSME2 MRPL40 GRHPR DRAP1 TXNIP GSAP CFL1 LPCAT2 SDCCAG8 CSRP1 YWHAH MRPS6 NUDT16 HSPA6 SRPRA YTHDC1 LGALS3BP EIF2S2 TMEM208 PAXX MRPL55 PLP2 CXCL16 BCKDK ECHDC1 DBI MT1E VMA21 DNAJA1 BAZ1A LILRB2 BAG3 SCP2 CYCS IDO1 RBMS1 FBXO6 ZEB2 TLN1 RPL15 GRN RPL37 PPT1 GHITM RENBP CTSS TMEM176B SLC25A6 LGALS2 RPS7 MRPL28 OSTM1 RHBDF2 GADD45B TMEM14C TMEM205 PSMA7 APOC1 HLA-F VAPA NDUFS2 SMC1A CCL3 TMED9 EIF2S3 PSMA3 COTL1 RGCC RPS9 NOP10 NBDY DHRS4 COMMD6 IDH3G TUBA1B BTF3 BAX CYFIP1 CYB5A RNASET2 SLC39A1 ANP32B ANAPC16 POMP PEPD RPL37A PLCG2 MIF PDIA3 CISD3 MS4A6A LDHA ARPC4 CSNK1D MMP24OS NMI GK AP3D1 NACA TMSB10 VAC14 C9orf78 ID2 IER2 PSMC4 RBX1 BTBD9 NPM1 CYBB STIP1 H4C3 TXN2 SIVA1 LACTB TAF1D KCTD12 PSMD8 MAP1LC3B SLC7A5 SKAP2 TOR2A RPL7A CHMP5 EIF3J PHLDA2 PRDX2 RACK1 TRABD S100A6 RPL23 NECTIN2 RPS8 NDUFAF3 ATP5MC1 TIPE2 DOK2 TRAFD1 ALAS1 SLC7A7 PDLIM7 PSMB4 BRK1 CD40 ZFAND5 SOX4 SNRPD2 ATF3 PFN1 NARS1 TFEC ACTG1 GNB1 TNFSF10 PSMC5 JAK2 MRPL27 PRKAR1A ERH EIF3E IL4I1 ACTN1 HSPA9 OS9 DNAJC8 C1QC UQCRQ CDC42SE1 MTCH1 EIF3D HLA-E HSPA4 HNRNPUL1 RPL34 BCL2A1 HCK MAP3K8 MYL6 PSMB5 CCNI JUNB IFITM3 MRPL11 C1QA ATP5MC3 SSR3 CLEC5A TNFSF13 RAB2A SLC25A39 GYPC ME2 SDCBP HSPD1 FERMT3 RPL24 CISH DNAJC15 NDUFB4 IER3 PLXND1 PLEKHO1 CCNL1 PLBD1 YY1 AP2S1 DPYD ACP5 MGST3 LRRK2 MYD88 SOCS3 SNX10 UGP2 PRR13 RNPEP HLA-DQA2 CALHM6 AP1B1 SOCS1 CD163 GCA AIF1 TMED4 C1orf54 EEF1A1 CHCHD5 CAT DOK3 RPL30 ACTR2 SDHB PRPF38B VSIG4 PRDX3 CALM3 ARPC3 SNRPD3 NFKBID SURF4 LILRB1 TRAPPC1 RER1 NDUFB5 PSMA5 HNRNPH3 MBP HDLBP ADAP2 MT1G SIRPA FYRD1 C3AR1 NDUFA12 RPS14 RSL24D1 EMILIN2 RPS19 GBP5 SAMD9L GNG10 CYC1 LITAF ARL6IP4 PRKCD LSP1 ARHGAP31 DUSP23 HLA-DPB1 CTSL MPHOSPH8 IFI6 TNS3 IL18 RTL8C ASGR1 NDUFB3 CD68 ITPA RAB34 MT1F ATP6V0D1 UBA1 FCGR1A TBCA NFKBIA DAB2 PTPRE ERP44 CAPG GABARAPL2 CORO1C GSN MLEC MESD CSF3R TMEM123 IDS CSTB LILRB3 PRPF6 LAMTOR1 STAT6 CASP1 RNF5 STAT2 MPV17 UPP1 MRPL34 H3-3B UQCR10 TMOD3 HNRNPA0 SIL1 ARPC2 SNRPG HMGB2 RAB10 DAPP1 RSF1 BTG1 CLEC10A CSF2RA ACAA1 FBXW5 MYOF CD58 PLA2G7 CXCR4 EEF1B2 AUP1 LGALS3 GPI NDUFS3 CNBP ATP5MK ZNF688 NDUFB2 IRF2 GET3 PSMD1 DUSP6 TMA7 LRPAP1 GPR108 CD52 EVL SNX3 CASP4 G0S2 GALM SDC3 REL AGTRAP ATP6AP1 AOAH KYNU SLC20A1 TLR2 NAIP S100A10 GRINA IL17RA MRPL52 RSRC2 PFDN5 UQCC5 MS4A7 ECHS1 EFHD2 RPL29 RPL35 PILRA CCDC88A PLEC RPS27L NCF2 MAN2B1 RPL11 MANBA NDUFA2 RPS3 FAU P2RY6 PAIP2 ITPR2 RDX LAMTOR2 RPS4X SLIRP MTCH2 DCXR IGBP1 MOB1A CHORDC1 ZDHHC12 HMGN3 LEPROT RPL26 HLA-DQB1 SARAF ITGAX HSPA8 FCER1G CIITA YWHAQ NDUFA3 CACYBP PAK2 CD99 SEC11C LHFPL2 PRELID1 WARS1 PPP1R15A RPL27A STAU1 TXN FYB1 EEF1D CD48 OSBPL8 DARS1 OSGEP CD81 GLUL KDELR1 G3BP1 GNPTG KMT2E ZNF706 CAMK2D SSBP1 SERF2 BLVRA TMED3 POLE4 SRSF10 PBRM1 DSTN CAPZA2 SKIL TKT HLA-DRB1 RPL12 GNG5 CCDC85B ANAPC11 EIF4E2 SF3B1 ASAP1 P2RX7 SCAMP2 SRRM2 HAPLN3 CISD2 CXCL11 FKBP15 AHSA1 UBXN1 POLD4 TNFAIP8 RSU1 MYDGF NRDC TMEM179B SF1 ATP5ME ACO2 ARHGAP18 RPL14 RPL8 LAMTOR4 CIAO2A EIF3M CHMP2A PDE4B PGK1 CTNNA1 APP VIM SERPINF1 PTPN2 SLCO2B1 HVCN1 CIMAP1B CBR1 AHNAK CUL1 NEDD8 TRAF1 NDUFA6 MRPS16 CKS2 SMCHD1 HLA-A CREBL2 YWHAE PLEK PTTG1IP LSM6 ARID4B VPS35 LCP1 NCOR1 OSCAR SLAMF8 MX1 FUOM LRRFIP1 SH3BGRL3 PLSCR1 DNAJB1 RPS13 SEPTIN7 PSMB9 RPS5 FLOT1 MEF2C CLEC2B GTF2H5 JPT1 SFT2D1 FABP5 GSTO1 IRF7 STX7 LRP1 TMCO1 ARF6 PLAAT4 SPINT2 PGD COX7B CFD STK4 YIF1B PRDX5 CAPZB TWF2 PRCP CDC50A ADI1 CD300A SURF1 RHOA FLII DNTTIP1 RPSA RNF13 VAMP8

Column: 12859_2022_4817_MOESM3_ESM.xlsx-sc2marker_pDC-gene
Caption: of all true labels for each method and data set are shown in Fig. **3**  Additional file 3: Results of markers detection for HCA-Lung&PBMC dataset with sc2marker and other competing methods
Genes (611): BTAF1 JAK1 RHOF DUSP1 PTRHD1 RPS21 HNRNPM FXYD5 MYH9 FCGRT APH1A ABCG1 NDUFS5 CST3 ARPC3 MT-ND2 ACTB IRF7 MZB1 FUS FTL UBA52 HNRNPA2B1 TNFSF13B CD2AP CNN2 HDAC2 VPS36 LDLRAD4 LTB ETF1 SERTAD2 DERL3 RAC2 MAPKAPK2 RPLP2 WTAP HLA-C TNNI2 ERGIC3 TACC1 SFT2D2 YBX1 TSPAN13 SEPTIN9 DDOST UBE2D3 AHI1 GPX4 POMP RNF126 CUX1 TRABD JCHAIN PPP1R16B ASPH SYNGR2 DNAJC1 MAP1A ISCU CMTM6 UFC1 GSTK1 COX6C RNF144B HNRNPH1 SLC25A36 PPHLN1 LAPTM4A MT-CYB SNX3 RPL7A RFTN1 PSMD7 HNRNPA0 ARID5B CANX LAP3 GPSM3 MORF4L1 C1QBP SPINT2 GRSF1 DNAJB14 SRSF3 AP2M1 ATP6V0C P4HB ARHGAP4 CCDC50 USP15 RPL4 REL RPLP1 LITAF BHLHE40 CYBA PGK1 STK17A RASSF5 CD164 MTPN ATP5MJ EIF1 RPSA IDS CTSC HNRNPUL1 RPL5 POLB STK17B SP3 TMED10 SYK MED13L VAMP8 PRKCSH PPP1R15A UQCR10 RPS2 TUT4 H1-4 SLC7A5 PPP1R14B JUND MCL1 PHB1 SCARB2 COG3 CDKN1A ZFP36 NUDT22 SIVA1 RPS6 EIF3L VDAC2 DEF8 HLA-E OFD1 TOP1 SURF1 ERP29 EMC3 UBE2I RPS9 SRP14 OSBPL8 PSMB6 SSR2 IL3RA EIF4G2 ITM2C SERPINF1 COX7A2L HMGB1 B2M ARPC5L TRA2B SUMO2 RO60 ARID4A RPL13A AKAP9 CXXC5 RBBP6 A1BG MDM4 UXT ZMYM2 SAP30BP TPP1 UBXN4 KMT2E RPL15 KDM5A ATP5MC3 GALNT2 CXCR4 PI4KA H2AZ2 TMSB10 RPS5 DCP1A FOS TRAPPC1 RPS26 RAB11FIP1 CNBP HMGN3 TUFM ANKLE2 COMMD6 SRSF7 JMJD1C H1-2 RNF11 PEBP1 SCNM1 BCL11A PHB2 CCNI PLD4 CAMLG TGFBI KIF5B CDKN2D CALM1 ARF1 ATP6V1G1 ARHGDIB TMSB4X HLA-DRA SPCS1 PTCRA UBC MYL6 ITM2B UBE2L3 PPM1K ATP5MG RELB OSTC SH2B3 PLP2 BTG3 MT-ND3 PAXX BAZ2A NARS1 MAN2B1 ACTG1 NOP53 RPL22 SELL CDC42 RASD1 GNB2 KLF6 BCL7A GZMB PDPK1 SRSF10 ZNF791 SPCS3 TRAF4 RPN2 MIDEAS SELENOH LSM7 GLRX RTF1 SF3B5 RUNX2 CSF2RB TPT1 IKZF1 BAX PNN SELENOF EEF2 GAPDH RPL37 HLA-DRB5 IRF4 SRRM2 LILRA4 VEGFB UNC119 MAD2L2 CD63 HLA-DMB SF1 AMFR PIK3AP1 APP SFPQ LGALS1 CPT1A UGCG CYC1 RPS16 HLA-B CCDC69 THEMIS2 LSM4 SSR4 EPC1 TRA2A CLDN11 TCEA1 HSP90AA1 NFKBIA RPS11 PRPF40A SNRPA1 AMD1 EEF1A1 NAPSA LAMTOR1 HMGA1 NCF1 S100A4 TMEM219 INTS10 XBP1 GNA15 TNFRSF21 OAZ1 NACA ATP5F1A PHACTR1 CLIC1 MT-ND1 MBNL1 SMG1 PABPC1 CHCHD2 PLAC8 GTF2B ARMH1 DDX5 RPL27 SARAF DAZAP2 ROMO1 GSTP1 CYB561A3 SMPD3 TPM2 ATG101 LAMTOR5 RPL8 GMFG IRF8 ZNF22 RAB5IF CCNL1 HLA-DMA TMEM41B MEF2C HNRNPDL RPS3A SCAMP4 HERPUD1 ERH ABRACL VIM ELF2 LGMN RPL38 RNF130 SQSTM1 CNPY3 CCDC12 NDUFB10 ZC3H15 RPS6KA4 MED30 UBE2D2 GABARAPL2 FKBP2 PPIB N4BP2L1 TXN SEC61G RPL6 RPL21 COXFA4 GSN RPS13 FYTTD1 RPLP0 RPS7 RGS2 EIF4B SND1 RPS20 NGLY1 CD99 CYTH4 TM9SF2 CCDC88A TAGLN2 HLA-DRB1 RNF125 SCT CYBB TAPBP RPS8 DGKZ PCM1 DRAP1 FTH1 GNAI2 HLA-DPB1 LIMD2 LCP1 GLIPR1 MLXIP RPS12 ATP5F1E FERMT3 TOMM5 SSNA1 KCTD5 RPS4X EMC7 SH3KBP1 BRK1 TPM3 CTSB PPIA HMGN2 DPP7 RPL18A SNRPC SLC25A25 FXR1 RPN1 RPL37A ANP32B SEC61B NSA2 ITGAE GRB2 EID1 SOX4 XPO4 ARPC2 CTSS RPL23 SEMA7A CIRSR MAP3K8 RALY PTDSS1 CNOT8 GRN B4GALT1 RACK1 ANKRD12 NIBAN3 SH3BGRL3 SUMO3 MRPL55 SERF2 NUCB2 UBE2J1 NPC2 SUPT5H RPL23A RNF216 DHRS7 PKM POLR2B UQCRQ FCHSD2 POLR2L COX6B1 MT-ND5 SNX9 PLCG2 FHIP1A SRSF11 CD68 SERPINB9 NDUFB11 BTG2 NAPA DEDD2 FNBP1 PIM3 HSP90B1 UQCRB COMT HLA-A YTHDF2 CORO1A RANBP1 COX4I1 RPL9 TMED4 PPDPF NPM1 RNF114 SRGN S100A6 SELENOS EIF2AK4 ZFP36L2 TP53I13 HLA-DPA1 APEX1 BRD2 CRIP1 RRBP1 RPL36 PRKCB LUC7L3 AP3S1 SCAF11 TCF4 NDUFB7 ATP5MC2 ANKRD11 OGT DDX17 CHMP4B CALR TBC1D10A TOR3A MTHFD2L RNF4 CHD9 EIF3F SMIM3 MT-ND4 JUNB GUK1 SUB1 RNF145 CD4 RNF149 COX7C SRP9 AFF4 MGAT4A RBM17 HCST HM13 TTC3 WDR1 ANAPC11 RBBP4 RIPOR1 NCBP2AS2 RPL19 CLTC JTB CD74 NHP2 MAP1LC3B PARK7 RPS24 TMEM109 PDIA3 GTF3A MAP2K3 EEF1B2 PNISR EIF3G RPL35 DNAJC4 H4C3 COX14 SLC15A4 RPL3 SAT1 EIF4A3 SLC25A5 DSTN SBDS PDCD6 RC3H2 KRTCAP2 RPS23 UBB FBL DYNC1H1 RPS28 TXNIP NKTR RPL26 EIF1B RIC1 RPL10A SLC25A6 SLBP SET PTPRS ST6GALNAC4 ELOB C12orf75 PNPLA2 MLF2 HMGN1 TMBIM6 ARL4C TSPYL2 ATP6V0B RBM25 SSH2 RBM38 MYL12B CDC40 MED10 RBM39 AKAP13 PNRC1 RNASET2 PSAP UVRAG SH3GLB1 NINJ1 ALOX5AP SLC44A2 PPP1CA UBXN1 HINT1 EP300 ANP32A

Column: 12859_2022_4817_MOESM3_ESM.xlsx-sc2marker_mDC-gene
Caption: of all true labels for each method and data set are shown in Fig. **3**  Additional file 3: Results of markers detection for HCA-Lung&PBMC dataset with sc2marker and other competing methods
Genes (825): HNRNPUL1 CALM3 CEBPB TMX4 TUBB OXA1L ARL4A ENG ATP5PB PHB2 PRPF38B FUCA2 C1QBP FGR MRPL55 IL13RA1 ARHGEF1 USP3 EIF2AK4 RAB4A IL22RA2 RNPEP RPL13 SNX3 PNISR TYMP FKBP2 GLUL PPM1N TAGLN2 GPI PSMB6 HLA-DQA2 RACK1 CNPY3 COX7A2L MBNL1 TIGAR OGFRL1 SYAP1 HLA-E RNASE6 LDHA OAZ1 MACROH2A1 NRBF2 RPS29 IRF4 PPIA ECHS1 CD83 RELT PPA1 TRPM4 RNH1 DDAH2 GNA13 ZMIZ1 UBC SSR2 KRT10 SYNGR2 DAD1 RPS27 CAT ZNF207 MT2A PGK1 UQCRH PRRC2C ACTB BCAS2 MIER1 CCDC50 SLC43A2 TECR HLA-DPA1 TNFSF10 RPL4 PGLS RAB34 CTNNA1 MALT1 GSTP1 THRAP3 HSP90AA1 ETHE1 TAF1D SYK AP2M1 ALOX5AP UBE2D2 CCDC47 XBP1 STK4 CSF2RA FGL2 NDFIP1 PRELID1 RPS13 COX17 CSNK1D IL1B ZYX ARID5A PPIF S100A10 FUS ACTR2 CHMP2B UBE2B COTL1 KHDRBS1 CFP HGSNAT LYN TUBA4A DYNC1H1 CFL1 SGK1 ANXA5 MS4A6A TMA7 HMGA1 STXBP2 TYROBP ADAP2 GUSB COX5A SERPINB6 BTG2 FIBP ARL4C TMEM147 MPST HNRNPH3 LRRFIP1 TM9SF2 GIT2 IFNGR1 TACC1 SH2B3 FYB1 TRMT112 HMGN1 EEF1D CHMP4B HCK CD1A TUBB4B PHLDA2 RHBDD2 RASSF4 GNA15 PABPC1 CD69 RGCC NXT1 GLIPR1 CASP1 THBD ALKBH7 MT-CO1 TMEM50A NR4A1 RPLP0 TNFAIP3 ETV6 ARID5B PTPN7 DDOST PLSCR1 CCNH CST3 PFN1 S100A8 SEC62 ACAP1 MYD88 STK17B FLII TBCA VAMP8 NHP2 TCEA1 CXCR4 HLA-DRB5 SLC25A6 SLC25A3 NDUFA12 TCERG1 PLP2 RNF11 OS9 SSR1 WHAMM CLTA LGALS1 NLRP3 ZEB2 PHACTR1 TACSTD2 BBLN HNRNPA3 TPM3 CALHM6 RGS19 OST4 FCGBP PQBP1 MT-ND2 DNAJC4 NR4A3 VEGFA ATP5F1C FCGRT SKIL NAPSA RPL15 LCP2 MT-ND1 IRF2BP2 RPS27A FBL ATP5F1D SRGN MANBA HPRT1 DNAJA1 CYBB LAMTOR2 TES COXFA4L3 BAX H1-4 PARVB CYSTM1 DDX5 CAPN2 SELENOK TAMALIN SSR4 CAPRIN1 CD52 PPP1R2 CEP170 MAN2B1 ARPC5L FKBP1A PNRC1 DNAJC15 TMEM219 SF3B1 ACTG1 BCL2A1 P2RY6 JUND ATG101 CXCL16 NUCB1 LEPROTL1 ITGAV PEPD PLD4 DDX24 GTF3A ATP5MC2 KRTCAP2 ANKRD12 EPC1 TUBA1B MCUR1 SUPT4H1 FCN1 SPINT2 RPL23 ALDH2 IRF1 PNRC2 COX8A IL16 HDAC3 SUPT5H ARHGAP9 AIP PEA15 SERPINF1 SERPINB9 SNX5 RUNX3 GNG2 NAGA NOL7 PTMS SIGIRR NCF2 AKIRIN1 MRPS15 ATXN10 ITGB2 AHCY CUTA CEBPD NFE2L2 PFKFB3 CNPPD1 HBEGF SLC8A1 MLF2 LY86 DNAJB1 IGSF6 SSH2 GYPC MT-ND3 SOD1 GPAT3 PLAAT4 AP1S2 BCL2L13 SF1 NDEL1 SH3BGRL DSE TERF2IP C19orf53 UFC1 AP1B1 ITGB1 FBXO6 UBL5 NDRG2 PICALM ZFP36L2 MRPL54 BTF3 SLBP FTL RBM8A HLA-DQB2 EMP3 TMEM9B PLAUR GEM CRTAP HLA-C HSPA1A LSM8 RILPL2 PCBD1 NKTR PTGES3 CD74 ATP6V0B NFKBIZ HCST TOMM7 HSPA1B PTTG1IP POLR2E LST1 BAK1 SERPINA1 UBE2N GNG5 SNU13 DDX46 GMFG PLBD1 EIF3I ARGLU1 TMEM176A AREG TPI1 SAMHD1 OSTF1 RAB32 ACER3 RPS11 ANP32A CDC42SE2 PSMD8 HSPA9 ACADVL SLC25A37 CNN2 ZFP36L1 MNDA PDGFA PCBP1 NDUFS5 ALCAM PDE4B ID2 ARL5A PLIN2 CCT2 RSL1D1 CCDC88A EIF4H GABARAPL1 ARF5 ATP5F1B NME4 AKR1A1 CYBA RBM3 TNFRSF1A NR1H2 FCER1A TGFBI RPS27L SCNM1 MSLN CDKN1A HLA-A TOB1 SLC2A3 GNAI3 PTPRE HLA-DRB1 DDX17 DBI S100A9 ADAM28 CDC37 SEC11C C1QA NAPRT LACTB NQO2 IFITM1 OSTC KMT2E PTPN6 GAPDH SAT1 TMEM176B HLA-DPB1 MIDEAS IDH2 BIN1 ERP44 EIF1B CSTA DDX6 CD4 STAT3 IER3 PIK3R1 AKAP9 LTBR MAP3K8 PLXDC2 ETV3 CD99 RNF213 IDI1 ATP5IF1 CD1C RAP2B EIF3F IL18 RSRC2 MRPL57 SMCHD1 CLDN11 DUSP2 RALA DAAM1 KDM6B TMEM14C NDUFS8 THEMIS2 TPP1 CAPZA2 CTNND1 JAK1 CD300C NCBP3 FAM177A1 RGS1 CSRNP1 CMTM6 AXL RPS3 FOSB CNDP2 C1QC CLEC4A PTRHD1 VIM RBPJ LAPTM5 ATF4 LAPTM4A SIVA1 HERPUD1 JUN CLIC1 NDUFA10 FCGR2B BHLHE40 PPP1CA SYF2 WARS1 HLA-F YIF1B CD33 PSMB4 NECTIN2 CTNNB1 CLTB FAM162A TALDO1 MTCH1 RAP1A CHP1 CCDC12 GNAI2 SRSF7 TMED3 BSG HLA-DMA ACTR3 ALOX5 DAPP1 AKAP13 H3-3A HSPE1 LAMTOR1 C1orf162 RPL34 UQCRC1 CYP2S1 C12orf57 ITGAX HADHB VASP YWHAH PSAP GABARAP NR3C1 SEMA4A BRK1 ARPC3 RSRP1 RPS2 PRCP PKM RSF1 CDKN2D CANX WASF2 FCER1G PRP4K MBP RPS12 ATP6AP1 ADISSP IL1RN EZR MTDH RNMT HAUS4 TNFSF13 CCND2 CYB5R3 CAPZB WDFY2 CHLSN TMED4 SELENOS INSIG1 CKLF MFSD1 JAML CST7 ELOVL1 SPCS3 ADA2 ATP1B3 CHD1 CYRIB RPS24 NFKB1 VCAN HLA-DQA1 ISCU SH3TC1 FOXP1 LGMN BRWD1 DBNL EIF6 LMNA SUMO3 HSPB1 MEF2D TRA2A RBM47 PCBP2 HACD4 JOSD1 ARF6 LSP1 TNRC6B PTDSS1 VPS35 PFDN2 GHITM GDI2 TIMP1 COMMD9 APEX1 YPEL5 BTG1 CYC1 GPR183 SARAF PAXX IMPDH2 EVL ERCC1 BID CD1E ABI3 ENO1 METTL26 DUSP4 CPVL S100B RAC2 APPL1 TNFRSF1B EGR1 MSRA GRB2 MEF2A PNP RGS10 CIRBP HLA-B CIB1 SQSTM1 RSU1 SRSF11 LY6E ARHGAP31 CHMP1B TRIB1 N4BP2L2 DOK2 ANXA1 NSD3 TRAM1 ELF1 MICAL1 DENND1B SEC11A EEF2 SERPINB1 TSC22D3 RAC1 TNFRSF12A HLA-DMB LGALS2 LYZ TRA2B MACF1 RIPK2 SMCO4 TLE5 NME2 SLC25A5 SPCS1 TIPARP SCYL3 RPS15A M6PR PRDX1 CALM1 DUSP23 MARCKSL1 ARPC5 CMTM3 LRPAP1 AMFR NPC2 IK B2M FTH1 RPL30 HADHA HLA-DOA SRP72 ANXA2 IDS LILRB2 TMSB10 UBXN4 GLA TUFM BST2 CLEC10A HLA-DRA SON CAPG STX11 VDAC1 CCDC85B JUNB YBX1 EIF3K PAK1 PTP4A2 AIF1 MEF2C RPS20 RNASET2 PPP1R16A CTSH ATP6V1G1 NAP1L1 EIF3L ADAM15 ZNF688 RBM25 GCA SEPTIN7 RAB31 PTPRC MGST2 TCF25 COMT ZNF385A RAPGEF1 SPAG9 TNFSF13B ERGIC3 KLF4 MT-CYB RNF130 FNBP1 CIITA HP1BP3 RPS25 RHOB ARID4B DELE1 CYTIP ADAM8 RNF168 SPI1 TMEM109 EIF4A2 KLF6 SAMSN1 ACAA1 C9orf78 ALDOA LILRB4 TMEM256 RPS5 ICAM1 TXNIP SLC25A33 GSN MCL1 CHCHD10 CSF1R AP2S1 YTHDC1 ATRX KRAS NCOR1 PPT1 YWHAB ABRACL YWHAE HAVCR2 CTSZ RTN4 NICOL1 REL SRP9 CYRIA ARPC1B MAP2K1 HSP90AB1 RPL36AL STK17A PIM3 C11orf58 CD86 NUDT1 LGALS3 U2SURP UBE2E2 COX6A1 H4C3 HEXB PDIA3 NOP53 HNRNPK REEP4 KCNK6 MXD1 MED10 NUTF2 FNBP4 RNF149 LCP1 UBE2D3 CISD2 HLA-DQB1 RPL8 GRN ATG3 WIPF1 CREM IER2 TWF2 ITGB7 ABCA1

Column: 12859_2022_4817_MOESM3_ESM.xlsx-sc2marker_cd8t-gene
Caption: of all true labels for each method and data set are shown in Fig. **3**  Additional file 3: Results of markers detection for HCA-Lung&PBMC dataset with sc2marker and other competing methods
Genes (244): ARID4B HLA-DRA SRSF5 CD3G RAN HSPB1 COX6C TMSB10 TNFSF13B IFITM2 CIB1 ALOX5AP JTB JUN RPL36 PLAAT4 SRGN ID2 UBL5 JUNB MT-ND6 RAC2 RPL18A MYH9 GPX4 HMGB1 MT-CO1 LDHB HLA-E RPL35A ATP5MC2 LAPTM5 RPS9 MYL12A RPL29 MT-ND4L PTPRC RPL39 RPL19 RPS13 PRRC2C SNU13 CD53 HLA-B MSN ARPC3 SLC25A6 SPOCK2 PLP2 SERBP1 CD37 TMEM50A SAT1 RPL8 FLNA CALM1 NACA CD8A CD69 RPL9 GZMA NUCLEOLIN TMEM59 LCP1 CCNI EIF3L CORO1A SYNE2 PAXX DUSP2 EID1 HSPE1 MT-CYB RPL4 HSPA8 PDIA3 RPL5 HLA-DPA1 HCST DNAJB1 EIF3H TRMT112 RAP1B RNF213 ZFP36L1 AMFR CTSW SON LEPROTL1 FTL PABPC1 STK4 CD99 SMG1 LDHA HNRNPH3 TAGLN2 CD3E ITGAE B2M RPL7 IRF1 HLA-DRB1 CD52 CALR HSPA1A DNAJB6 YWHAZ TXNIP CLEC2B PSMA7 ARHGDIB ARL6IP5 PTPN7 RPS5 MT-ATP6 KMT2E SRRM1 EEF2 LY6E RPS11 SLC25A5 CYBA KLF6 MT-ND3 CLDN11 HSP90AA1 H4C3 PFDN5 ARPC5L GAPDH RPL22 PNISR SRSF11 CXCR3 TGFB1 STK17A RPL34 RPS23 LTB JAK1 RBM39 APOBEC3G SF3B1 DDX5 FXYD5 DDIT4 TNFAIP3 RPL11 MT-ATP8 SSR4 H2AZ1 OAZ1 BZW1 GPSM3 CD3D C9orf78 CCL5 PARP8 H3-3A CD247 RPS8 S100A10 TUBA4A MT-CO2 HLA-C HNRNPU HNRNPA2B1 FAU RHOB HOPX SERP1 RPL12 RPS3A HSPA1B TSC22D3 PGK1 SOD1 FTH1 EEF1B2 SLC7A5 ACAP1 RPLP1 DDX6 NKG7 IL32 EMP3 SRSF3 CST7 HSPA5 RPLP0 MT2A COX4I1 GZMB CCL4 RPL32 TMSB4X SQSTM1 GNG5 PPP1R2 RBPJ RACK1 HLA-F CD2 S100A6 IFITM1 FOS CYTIP HNRNPA3 LITAF S100A11 STK17B RBM8A GABARAP GSTP1 EIF3K SEPTIN7 RPS19 LCK HLA-A CD7 RPS26 MYL12B GZMM DDX24 CD8B UBC SRSF7 IDS GZMH KLRB1 UBA52 RPS2 CLIC1 TPT1 MT-ND5 GNLY RWDD1 HLA-DPB1 PSMB9 CD74 S100A4 EVL UBB
